Paper: PMC3414503 (part 1 of 2)
Source: Rummagene, which extracts columns of genes from supplementary tables. Genes are given as human symbols even where the study used another organism, and not in the table's order.

Column: pone.0042838.s012.xls-Myc_Complex_Regulators-Myc_Epigenetic_Regulators
Caption: **Table S1**  Lists of stem cell gene modules and epigenetic regulator circuits used in these studies (xls file). (XLS)  Click here for additional data file
Genes (7): DMAP1, E2F1, E2F4, MAX, MYC, MYCN, ZFX

Column: pone.0042838.s012.xls-ESC_Module-ESC_Module
Caption: **Table S1**  Lists of stem cell gene modules and epigenetic regulator circuits used in these studies (xls file). (XLS)  Click here for additional data file
Genes (327): ABCB7, ACAD8, ADH5, ADSL, ALDH7A1, ALDOC, AMOTL2, ANP32E, APEX1, ATP5PF, ATP5PO, AURKA, AURKB, BANF1, BAX, BCAT1, BIRC5, BLM, BRIX1, BTF3, BUB1, BUB1B, BUB3, CBX3, CCNA2, CCNB2, CCNC, CCND1, CCND2, CCNF, CCT5, CDC20, CDC34, CDC6, CDC7, CDCA3, CDCA5, CDCA7, CDCA8, CDK4, CDKN1C, CDKN3, CHAF1A, CHEK1, CHEK2, CISD1, CKAP2, CKS1B, CKS2, CLPP, COQ3, COX5B, CRABP2, CSE1L, CSRP2, CTNNA1, CTSC, CYCS, DAP3, DARS2, DBF4, DDX18, DEK, DHX9, DLAT, DLGAP5, DNMT1, DPP3, DTL, DTYMK, E2F3, EBNA1BP2, ECHS1, EEF1E1, EEF2, EIF2S2, EIF2S3, EIF3A, EIF3I, EIF3K, EIF3L, EIF4A1, EIF4B, EIF4EBP1, EIF6, ELOVL6, EMC8, ENO1, ERCC6L, ERP29, ETFA, EXO1, EXOSC7, FARSA, FBL, FDPS, FGFR1, FH, G3BP1, GART, GEMIN6, GJA1, GLDC, GLO1, GMNN, GNA14, GNL3, GNPDA1, GSPT2, GTSE1, HADH, HAT1, HAUS1, HDAC1, HELLS, HMGB2, HMGN5, HNRNPA1, HNRNPAB, HNRNPK, HNRNPL, HSPA14, HSPA9, HSPE1, IARS1, IPO9, JPT1, KGD4, KIF11, KIF20A, KIF22, KIF23, KIF4A, KPNA2, KPNA6, KRAS, LMNB1, LSM10, LSM2, LSM4, LSM5, LYPLA1, MAD2L1, MAPK13, MCM2, MCM3, MCM4, MCM5, MCM7, MID1IP1, MRPL11, MRPL12, MRPL13, MRPL15, MRPL16, MRPL37, MRPL39, MRPL4, MRPS17, MRPS18B, MRPS2, MRPS28, MRPS30, MRTO4, MSH2, MTF2, MTHFD2, MYBL2, MYC, NAP1L1, NASP, NCAPD2, NCAPH, NCBP2, NDC80, NDUFA11, NDUFA9, NDUFAB1, NDUFB10, NDUFB7, NDUFB8, NDUFS2, NEK2, NHP2, NIFK, NIP7, NIPSNAP1, NLN, NME2, NME4, NONO, NOP10, NOP2, NT5DC2, NTHL1, NUCLEOLIN, NUDCD2, NUP107, NUSAP1, ORC1, OTX2, PA2G4, PABPC1, PARP1, PCNA, PDCD2, PDHA1, PDIA4, PDPN, PHB1, PHC1, PHF5A, PIPOX, PLK1, PLK4, POLD1, POLE2, POLR2F, POLR3K, POP7, PPM1G, PPP4C, PRDX1, PRIM1, PRIM2, PRMT1, PRMT3, PROM1, PRPS1, PSMA5, PSMA7, PSMB5, PSMB6, PSMD14, PSME3, PUS1, RAB34, RACGAP1, RAD18, RAD23B, RCC1, RCC2, RCN2, RFC3, RNPS1, RPA2, RPA3, RPL10A, RPL13, RPL22, RPL27A, RPP40, RPS12, RPS16, RPS19, RPS23, RPS27, RPS3, RPS5, RPS8, RPSA, RRM1, RRM2, RUVBL1, RUVBL2, SDHC, SDHD, SEPHS2, SERPINH1, SET, SINHCAF, SLC16A1, SLC25A5, SLC2A1, SMC2, SMC4, SNRNP40, SNRPA, SNRPA1, SNRPD1, SNX5, SOX2, SPAG5, SQLE, SS18, SSB, STIP1, STOML2, SUMO1, TCF19, TCF7L1, TCOF1, TEAD2, TERF1, TGIF1, TGIF2, THOC3, TIMCC, TIMM13, TIMM44, TIMM8A, TIMM8B, TMEFF1, TOP2A, TP53, TRIP13, TRIP6, TTK, U2AF1, UBE2G1, UBE2V2, UGDH, UQCR11, UQCRH, UTP18, VBP1, VRK1, WBP11, WDHD1, WDR77, WEE1, XPO1, XRCC5, YAP1, YY1, ZIC3, ZNF22

Column: pone.0042838.s012.xls-Myc_Module-Myc_Module
Caption: **Table S1**  Lists of stem cell gene modules and epigenetic regulator circuits used in these studies (xls file). (XLS)  Click here for additional data file
Genes (353): AAAS, AASDHPPT, ABCB8, ABCE1, ADH5, ADHFE1, ADPGK, ADSL, AEN, AGPAT5, AHI1, AKT1S1, ALAD, AMD1, AMH, ANAPC10, ANKRD10, ANP32B, ARFRP1, ARMC8, ARV1, ATAD2, ATAD3A, ATF4, ATF7, ATIC, ATP5F1C, ATP5F1E, ATP5IF1, ATP5MC2, ATP6V1F, AURKB, B3GNT7, BABAM2, BCLAF1, BIRC2, BIVM, BLM, BRD8, BRIX1, CACYBP, CANX, CBX3, CBX5, CCND1, CCNI, CCT3, CCT4, CCT7, CCT8, CDK4, CDT1, CETN3, CFL1, CHCHD1, CLNS1A, CLPP, CNIH4, CNOT4, COG4, COX5A, COX8A, CRAT, CSDE1, CSNK2A1, CSTF1, DARS1, DBR1, DBT, DCAF11, DDB1, DDX17, DDX31, DDX5, DDX54, DERL2, DHX9, DLST, DNAJB4, DNAJC8, DPH3, DTL, DYNC2I2, EBNA1BP2, EEF1A1, EEF1B2, EEF2, EIF2S2, EIF3A, EIF3B, EIF4A2, EIF5A, ELK4, ELP1, ENO3, EPRS1, ERH, ESPL1, EWSR1, EXOSC1, FASTKD4, FCHSD2, FN1, FNBP4, FUBP1, G3BP1, GAR1, GDF9, GMFB, GMPS, GNAS, GNPAT, GTF2IRD2B, GTF3C4, HDLBP, HELLS, HMGA1, HMMR, HNRNPA1, HNRNPA2B1, HNRNPH1, HNRNPM, HNRNPR, HSD17B12, HSPA14, HSPD1, HSPE1, IARS1, IFRD1, ILF3, IMP4, INCENP, IP6K1, IPMK, IPO7, JMJD6, JUNB, KBTBD3, KCNK5, KCTD9, KIF20A, KIFC1, KIN, KLF16, LAMTOR2, LAPTM4A, LDHA, LMAN2, LMLN, LNPEP, LRRC40, LRSAM1, LSM2, LUC7L, MAF1, MAN1B1, MANF, MAP3K12, MAT2B, MCM4, MCM5, MCM6, MIS12, MMAA, MMP14, MRPL12, MRPL17, MRPL18, MRPL36, MRPL49, MRPL50, MRPL57, MRPS12, MRPS28, MRPS30, MSH4, MTHFD1, MTHFD1L, MUS81, MUTYH, MYO1G, NACA, NDOR1, NDUFA13, NDUFS1, NDUFS6, NEK8, NFE2L1, NFKBIL1, NFYC, NMD3, NME1, NOLC1, NOP2, NOP56, NPM1, NT5C3A, NUCLEOLIN, NUP50, NUTF2, NVL, OSGEP, PAICS, PASK, PCBP1, PFN1, PIDD1, PIGW, PLA2G6, PLEKHJ1, PLIN3, PLK4, PLOD3, PMF1, PNN, PNPLA2, POGLUT2, POLH, POLR3B, POP7, PPAN, PPCS, PPID, PPP1R15B, PPP1R7, PRDX1, PRKAB1, PRKDC, PRPF19, PRPF38B, PSAT1, PSME3, PTBP1, PTPA, QTRT2, RAB25, RAB34, RACK1, RAD1, RAD50, RAF1, RANBP1, RANBP2, RBKS, RCC1, RCC1L, RDH10, RGS14, RLBP1, RNF4, RNF41, RNMT, RPL14, RPL18, RPL23, RPL23A, RPL28, RPL3, RPL32, RPL35A, RPL37, RPL7, RPLP1, RPLP2, RPS11, RPS12, RPS13, RPS14, RPS19, RPS24, RPS25, RPS27A, RPS27L, RPS3, RRM2, RRS1, RTCA, S100A13, SAMD10, SARS2, SCAMP4, SEH1L, SESN2, SF3A1, SF3A2, SF3B3, SGO2, SLBP, SLC16A1, SLC25A10, SLC33A1, SLC3A2, SLC5A5, SLC6A9, SLC7A6, SLC9A8, SMARCAD1, SNRPA, SNRPA1, SNRPE, SNX5, SOD1, SOS1, SP1, SPHK2, SRSF1, SS18, ST13, STC2, STX12, SUMF1, SUPV3L1, SUZ12, TACC3, TAF12, TAF15, TARBP2, TBC1D17, TCEA1, TCP1, THRAP3, TIAL1, TIMM9, TM9SF4, TNFAIP1, TNPO3, TOE1, TOMM20, TOPORS, TRAPPC4, TRAPPC6B, TRIM8, TRIP13, TRMT10A, TRMT2A, TRNT1, TUBA3C, UBE2I, UBQLN4, UNG, UTP4, VPS16, WEE1, XPO5, XRN2, ZBTB37, ZCCHC7, ZDHHC16, ZFP36L2, ZGPAT, ZMYND12, ZNHIT1, ZNHIT2

Column: pone.0042838.s012.xls-Core_Module-Core_Module
Caption: **Table S1**  Lists of stem cell gene modules and epigenetic regulator circuits used in these studies (xls file). (XLS)  Click here for additional data file
Genes (97): AGTRAP, ANKLE2, ANP32A, ASXL1, CAMK2N1, CASQ2, CBX1, CBX7, CD38, CHD9, CMKLR2, COBL, CPSF4L, CRIPTO, CRMP1, DIDO1, DLL1, DMTN, DST, DYRK3, EVX1, FBXO15, FN1, FUBP3, GJA1, GJB3, GPA33, GRHL3, HOXB13, IFFO2, IFITM1, IFITM2, IL11RA, IL6ST, ITGA9, JAM2, KIFC3, KLF2, KLF9, LEFTY2, LRRC2, LRRC34, LRRN2, MAP4K4, MLLT6, MSH6, MYBL2, MYCN, NANOG, NFKBIA, NODAL, PHC1, PIPOX, PLSCR1, POU5F1, PPP1R15B, PRMT8, PTCH1, RARG, RBBP5, RBM14, REEP3, REST, RHOF, RIF1, RMND5B, RPS19, SFRP1, SLC20A1, SLC25A36, SOCS2, SOCS3, SOX13, SOX2, SPRY2, SULF2, TBC1D13, TBL1XR1, TCEA3, TCF3, TFCP2L1, TPD52, TRIB3, TRIM25, UCK2, UPP1, ZFP36L1, ZFP42, ZFP57, ZIC2, ZIC5, ZNF205, ZNF219, ZNF428, ZNF600, ZNF704, ZSCAN10

Column: pone.0042838.s012.xls-Oct4-Int_Epigenetic_Regulators-Oct4_Interactome_Epigenetic_Regulators
Caption: **Table S1**  Lists of stem cell gene modules and epigenetic regulator circuits used in these studies (xls file). (XLS)  Click here for additional data file
Genes (44): ACTL6A, ARID1A, ASH2L, BPTF, CDC73, CHD4, CUL4B, GATAD2A, GATAD2B, HCFC1, HDAC1, KIF11, LEO1, MBD3, MSH2, MSH6, MTA2, MTA3, NCOR2, OGT, PAF1, PAK4, PPP1CA, PPP1CB, PPP1CC, RAD21, RBBP5, RBBP7, RCOR2, RFC4, RNF2, SALL1, SMARCA2, SMARCA4, SMARCA5, SMARCB1, SMARCC1, SMARCC2, SMARCE1, SSRP1, SUDS3, SUPT16H, WDR5, ZMYM2

Column: pone.0042838.s012.xls-Oct4_Interactome_Module-Oct4_Module
Caption: **Table S1**  Lists of stem cell gene modules and epigenetic regulator circuits used in these studies (xls file). (XLS)  Click here for additional data file
Genes (190): ACTL6A, ACTR3, AFDN, AHNAK, AKAP8, ANKRD17, ANXA2, AP2M1, APLP2, ARID1A, ARID3B, ASH2L, ATP1A1, ATXN10, BPTF, BRD3, BRD4, BZW2, CALU, CCT2, CCT3, CCT4, CCT5, CCT7, CDC73, CDK3, CHD4, CKAP5, CMAS, CNN2, CNN3, CNOT1, COL18A1, COPB1, CPSF1, CPSF2, CPSF6, CSNK2A1, CTBP2, CTNNB1, CUL4B, DBT, DDX4, DDX47, DNAJA1, DNAJA2, DNAJC13, DPF2, DYNC1H1, EEF2, EHD4, ELAVL1, ESRRB, ESRRG, ETF1, FEN1, FLNA, FLNB, FRG1, FUBP3, GATAD2A, GATAD2B, GFAP, GIGYF2, GLI2, GNB1, GTF2E1, GTF2I, H1-2, HADHA, HCFC1, HDAC1, HDGF, HELLS, HELZ, HK2, HNRNPL, HNRNPU, HSPD1, HSPG2, IDH3B, IDH3G, ILF3, ILK, JMJD1C, KIF11, KIF4A, L1TD1, LAMA1, LAMB1, LAMC1, LEO1, LIMS1, LRRC40, LRRC47, MATR3, MBD3, MCM5, MDC1, MLLT10, MSH2, MSH6, MTA2, MTA3, NACA, NACC1, NCOR2, NEDD4, NID2, NONO, NUMA1, NUP93, OGT, OTX2, P4HA1, PAF1, PAK4, PARP1, PBRM1, PCBP2, PHF3, PLK1, POU5F1, PPP1CA, PPP1CB, PPP1CC, PPP1R10, PRP4K, PSPC1, PTBP2, RAD21, RAI14, RBBP5, RBBP7, RBM17, RCOR2, RFC1, RFC4, RFC5, RIF1, RNF2, RPA1, RPN1, RPN2, RTN4, SALL1, SALL4, SAP130, SAP30BP, SERPINH1, SF3A2, SF3A3, SHOC2, SIRT6, SMARCA2, SMARCA4, SMARCA5, SMARCB1, SMARCC1, SMARCC2, SMARCE1, SMCHD1, SND1, SRP68, SSRP1, SUDS3, SUPT16H, SYMPK, TAF1, TAOK1, TBP, TCERG1, TCOF1, TCP1, TET1, TMPO, TOP2B, TOX2, TOX4, TP53BP1, TPR, TUT4, UBAP2L, UPF1, VRK1, WAPL, WARS1, WDR33, WDR5, ZMYM2

Column: pone.0042838.s012.xls-PRC2_Complex_Regulators-PRC2_Epigenetic_Regulators
Caption: **Table S1**  Lists of stem cell gene modules and epigenetic regulator circuits used in these studies (xls file). (XLS)  Click here for additional data file
Genes (14): EED, EPC1, EPC2, EZH1, EZH2, JARID2, KDM5A, KDM5B, MTF2, PHF1, PHF19, RBBP4, RBBP7, SUZ12

Column: pone.0042838.s012.xls-PRC2_Module-PRC2_Module
Caption: **Table S1**  Lists of stem cell gene modules and epigenetic regulator circuits used in these studies (xls file). (XLS)  Click here for additional data file
Genes (2352): ABAT, ABCA1, ABCA3, ABCA5, ABCB4, ABCC3, ABCC8, ABCG1, ABCG2, ABCG4, ABHD12B, ABHD14A, ABHD17C, ABHD6, ABLIM2, ABLIM3, ABO, ABTB2, ABTB3, ACADL, ACADS, ACADSB, ACAN, ACAT1, ACCS, ACHE, ACKR3, ACSL1, ACSL6, ACSS1, ACSS2, ACTA1, ACTC1, ACTL6B, ACTN2, ACVR1C, ACVRL1, ADAM11, ADAM15, ADAM19, ADAM22, ADAM23, ADAMTS15, ADAMTS17, ADAMTS18, ADAMTS2, ADAMTS20, ADAMTS5, ADAMTS6, ADAMTS7, ADAMTS8, ADAMTS9, ADAMTSL3, ADAP2, ADARB2, ADCK5, ADCY1, ADCY4, ADCY5, ADCY6, ADCY8, ADCYAP1, ADCYAP1R1, ADGRA2, ADGRB2, ADGRG6, ADORA1, ADRA1A, ADRA1B, ADRA1D, ADRA2A, ADRB1, ADRB2, ADRB3, AFAP1L1, AFF3, AGAP2, AGFG2, AGTR1, AHNAK, AHSP, AIFM3, AJAP1, AKR7A3, ALDH1A2, ALDH1A3, ALDH1L1, ALDH1L2, ALDH5A1, ALK, ALKAL1, ALOX5, ALOXE3, ALS2CL, ALX3, ALX4, AMDHD1, AMER2, AMER3, AMFR, AMIGO1, AMIGO2, AMN, AMPH, ANKDD1A, ANKH, ANKRD13A, ANKRD29, ANKRD33, ANKRD34A, ANKRD34B, ANKRD35, ANKRD53, ANKRD6, ANKS1B, ANO1, ANO2, ANP32B, ANXA4, AOX1, APBA1, APBB1IP, APBB2, APCDD1, APCDD1L, APOA5, APOLD1, AQP11, AQP5, ARAP2, ARFGEF3, ARHGAP10, ARHGAP20, ARHGAP21, ARHGAP22, ARHGAP26, ARHGAP29, ARHGAP6, ARHGEF25, ARHGEF26, ARHGEF28, ARID5A, ARL10, ARL4C, ARL9, ARNT2, ARTN, ARV1, ARX, ASCL1, ASCL4, ASIC1, ASIC2, ASIC4, ASS1, ASTN1, ASTN2, ASXL1, ASXL3, ATOH1, ATOH8, ATP10A, ATP12A, ATP1B2, ATP2B4, ATP2C2, ATP6V0E2, ATP6V1C2, ATP7B, ATP8A1, ATP8A2, ATRNL1, AUTS2, AVP, AVPR1A, B2M, B3GALNT1, B3GAT2, B3GNT4, B3GNT5, B4GALNT1, B4GALNT2, B4GALNT3, BAALC, BACH2, BAHCC1, BARX1, BARX2, BATF3, BBS5, BCAN, BCL2, BCL2L10, BCL2L11, BCL3, BDKRB2, BDNF, BEGAIN, BEND4, BHLHE22, BHLHE23, BHLHE41, BHMT, BICC1, BIK, BIRC3, BMAL1, BMI1, BMP1, BMP2, BMP3, BMP4, BMP6, BMP7, BMPER, BMPR1B, BNC1, BOC, BRINP2, BRINP3, BSPRY, BSX, BTBD3, BTC, BTG2, BTN1A1, C1QL1, C1QL2, C1QL3, C1QL4, C1QTNF1, C1QTNF2, C1QTNF4, C1QTNF5, C1R, C2CD2L, C2CD4A, C2CD4B, CA10, CA12, CA2, CA3, CA4, CA7, CA8, CACNA1B, CACNA1C, CACNA1D, CACNA1E, CACNA1G, CACNA2D2, CACNA2D3, CACNB3, CACNB4, CACNG2, CACNG3, CACNG4, CADM1, CADM4, CADPS2, CALB2, CALCA, CALCR, CALHM6, CAMK1D, CAMK1G, CAMK2B, CAMK2D, CAMK2N1, CAMK2N2, CAMK4, CARD10, CARTPT, CASP2, CASR, CAST, CASZ1, CAV2, CBFB, CBLN1, CBLN2, CBLN4, CBR3, CBX4, CBX8, CCBE1, CCDC110, CCDC126, CCDC13, CCDC3, CCDC50, CCDC85A, CCDC85B, CCDC92, CCKBR, CCNA1, CCNO, CCT6B, CCT7, CD1D, CD300A, CD302, CD34, CD38, CD44, CD59, CD70, CD82, CD83, CD8A, CDC14B, CDC20B, CDC50B, CDCP1, CDH10, CDH11, CDH12, CDH13, CDH22, CDH23, CDH6, CDH7, CDH8, CDHR1, CDK5R2, CDKN1A, CDKN1C, CDKN2A, CDKN2B, CDKN2C, CDKN2D, CDO1, CDX1, CDX2, CDYL, CEBPD, CELF4, CELF6, CELSR1, CELSR2, CEMIP, CEMIP2, CER1, CERCAM, CERKL, CFAP100, CFAP184, CFAP221, CFAP57, CFAP58, CFAP92, CFTR, CGREF1, CH25H, CHAD, CHAT, CHL1, CHN2, CHODL, CHP2, CHRD, CHRDL2, CHRM2, CHRNA3, CHRNA4, CHRNA7, CHST1, CHSY3, CIDEA, CIITA, CISH, CITED1, CITED4, CKLF, CLDN23, CLEC11A, CLEC14A, CLEC4G, CLGN, CLIC5, CLIC6, CLIP4, CLSTN2, CLTCL1, CLVS2, CLXN, CMPK2, CMTM2, CMTM7, CMTM8, CNGA3, CNIH3, CNKSR3, CNNM1, CNNM2, CNRIP1, CNTFR, CNTLN, CNTN4, CNTNAP1, CNTNAP2, CNTNAP5, COBLL1, COCH, COL11A2, COL12A1, COL13A1, COL14A1, COL15A1, COL19A1, COL23A1, COL24A1, COL25A1, COL2A1, COL4A4, COL8A1, COL9A1, COL9A2, COLEC12, COLGALT2, COMMD3, COMP, COPZ2, COX6B2, COXFA4L2, CPE, CPEB1, CPEB2, CPLX1, CPLX2, CPM, CPNE4, CPNE5, CPT2, CR2, CRABP2, CRAT, CREG2, CRH, CRHBP, CRHR1, CRHR2, CRIP1, CRIP2, CRISPLD2, CRLF1, CRMP1, CRTAC1, CRTC3, CRYGN, CRYM, CSF1, CSMD1, CSMD3, CTHRC1, CTNND2, CTSH, CXCL12, CXCL14, CXCL16, CXCL6, CXCR4, CYFIP1, CYP1B1, CYP24A1, CYP26A1, CYP26B1, CYP26C1, CYP27A1, CYP27B1, CYP2J2, CYP2U1, CYP4F22, CYP7B1, CYRIA, CYS1, CYTH3, DAAM1, DAAM2, DAB1, DACH1, DACT1, DAPK2, DBX1, DBX2, DCC, DCHS1, DCLK1, DCLK2, DDAH1, DDIT4L, DDN, DDX25, DENND2B, DENND2C, DENND3, DENND4A, DERA, DEUP1, DGAT2, DGKD, DGKG, DGKI, DGKK, DGKZ, DHH, DHX40, DIO3, DIRAS2, DISP2, DISP3, DKK1, DKK2, DKK3, DLC1, DLEC1, DLEU7, DLGAP4, DLK1, DLL1, DLL4, DLX1, DLX2, DLX3, DLX4, DLX5, DLX6, DMRT1, DMRT2, DMRT3, DMRTA2, DMXL2, DNAH11, DNAJC22, DNASE1L2, DNER, DOC2A, DOCK10, DOCK11, DOCK9, DOK4, DOK5, DOK6, DPF3, DPP10, DPP4, DPYD, DPYSL5, DRAM1, DRD1, DRD2, DRD4, DSC3, DSCAM, DSCAML1, DTNBP1, DUOX1, DUOX2, DUOXA1, DUOXA2, DUSP10, DUSP15, DUSP26, DUSP28, DUSP4, DUSP6, DYNC1I1, DYSF, DZIP1, E2F2, EAF2, EBF1, EBF2, EBF3, EBF4, ECE2, ECEL1, EDARADD, EDN1, EDN3, EDNRA, EEPD1, EFEMP1, EFHD1, EFNA1, EFNA3, EFNB1, EFNB2, EGFL6, EGFLAM, EGFR, EGR1, EGR2, EGR3, EGR4, EHBP1L1, EHD3, EIF4E1B, EIF4E3, EIF5A2, ELAVL2, ELAVL3, ELFN2, ELMOD1, ELOVL2, ELOVL3, ELOVL7, EMILIN2, EMILIN3, EML5, EMX1, EMX2, EN1, EN2, ENDOD1, ENHO, ENTPD3, EOMES, EPAS1, EPB41, EPB41L4A, EPDR1, EPHA10, EPHA3, EPHA4, EPHA5, EPHA6, EPHA7, EPHB1, EPHB2, EPHB3, EPHB6, EPHX2, EPN3, EPO, EPS8, EPSTI1, ERBB4, ERG, ERN1, ERN2, ERO1B, ESAM, ESPN, ESR1, ESR2, ESRRG, ESX1, ESYT2, ESYT3, ETNPPL, ETS1, ETV7, EVX1, EVX2, EXOC6, EXPH5, EYA2, EYA4, F13A1, F2RL1, F3, FA2H, FAAH, FADS6, FAM110A, FAM110B, FAM111A, FAM120B, FAM131C, FAM135B, FAM13C, FAM162B, FAM163A, FAM167A, FAM181B, FAM43A, FAM43B, FAM53A, FAM78A, FAM78B, FAM81A, FAM89A, FARP1, FAT4, FBLN5, FBN1, FBN2, FBP1, FBXL14, FBXL8, FBXO15, FBXO32, FERD3L, FEV, FEZ1, FEZF1, FEZF2, FFAR4, FGD3, FGF10, FGF11, FGF12, FGF14, FGF17, FGF18, FGF20, FGF4, FGF5, FGF8, FGF9, FGR, FHL2, FHOD3, FIBCD1, FIBIN, FIGLA, FILIP1L, FKBP5, FLI1, FLRT2, FLT3, FLT4, FMN2, FMO5, FNDC1, FNDC5, FOLH1, FOSL1, FOSL2, FOXA1, FOXB1, FOXB2, FOXC2, FOXD1, FOXD2, FOXE1, FOXG1, FOXI2, FOXJ1, FOXL1, FOXL2, FOXN4, FOXP1, FOXP4, FOXQ1, FRAT1, FREM2, FRMD3, FRMD4B, FRMD5, FRMPD1, FRZB, FST, FSTL4, FUCA1, FUT4, FUT9, FXYD6, FZD1, FZD10, FZD2, FZD4, G0S2, GAB4, GABBR2, GABRA1, GABRA2, GABRA4, GABRA5, GABRB1, GABRB2, GABRG2, GABRG3, GAD1, GAD2, GAL3ST4, GALNT12, GALNT13, GALNT14, GALNT17, GALNT18, GALR1, GALR2, GAP43, GAREM1, GAS1, GAS6, GATA3, GATA4, GATA5, GATA6, GATM, GBGT1, GBX1, GBX2, GCH1, GCM2, GCOM1, GDA, GDF10, GDF6, GDF7, GDNF, GDPD5, GEM, GFI1, GFOD1, GFRA1, GFRA3, GGN, GHR, GHSR, GIPC2, GIPC3, GIPR, GJA3, GJA9, GJB2, GJC1, GLB1L2, GLDC, GLDN, GLIPR2, GLIS3, GLP1R, GLRB, GLRX2, GLS2, GLT1D1, GLTPD2, GMPR, GNA14, GNAL, GNAO1, GNAS, GNAZ, GNG12, GNG2, GNG8, GNMT, GP5, GPC1, GPC5, GPD1L, GPR101, GPR12, GPR135, GPR137B, GPR137C, GPR139, GPR149, GPR150, GPR155, GPR157, GPR158, GPR161, GPR162, GPR26, GPR27, GPR37, GPR39, GPR50, GPR6, GPR62, GPR78, GPR83, GPR85, GPR88, GPRC5A, GPRIN3, GPSM2, GPX7, GRAMD2A, GREM1, GREM2, GRHL1, GRHL3, GRIA1, GRIA2, GRIA4, GRID1, GRIK1, GRIK3, GRIN1, GRIN2A, GRIN2B, GRIN2C, GRIN3A, GRK4, GRK5, GRM1, GRM3, GRM6, GRM7, GRP, GSC, GSC2, GSDME, GSN, GSTK1, GSTM3, GSX2, GUCY1A1, GUCY2D, GXYLT1, GXYLT2, H1-0, HAAO, HABP4, HAND1, HAND2, HAP1, HAPLN1, HBM, HBQ1, HCFC2, HCK, HCRTR2, HDAC5, HECW1, HEG1, HELT, HERC3, HERC5, HES1, HES2, HES3, HES4, HES6, HES7, HEY1, HEY2, HEYL, HHAT, HHEX, HHIP, HIP1R, HIVEP3, HJV, HLA-DQB1, HLA-F, HLA-G, HLF, HLX, HMX2, HNF1B, HOMER2, HOPX, HOXA1, HOXA4, HOXA5, HOXA6, HOXA7, HOXA9, HOXB1, HOXB13, HOXB2, HOXB7, HOXC10, HOXC11, HOXC13, HOXC4, HOXC6, HOXC9, HOXD1, HOXD10, HOXD13, HOXD9, HPCAL1, HPCAL4, HPGD, HPSE, HPSE2, HR, HRH1, HRH3, HRK, HS3ST1, HS3ST2, HS3ST3A1, HS3ST3B1, HS3ST4, HS3ST6, HS6ST3, HSD17B8, HSF2, HSF4, HSF5, HSPA12A, HSPA2, HSPA4L, HTATIP2, HTR1A, HTR1E, HTR4, HTR5A, HTR6, HTR7, HTRA1, HTRA4, HVCN1, ICAM4, ICAM5, ID2, ID3, IER5L, IFIH1, IFIT5, IGDCC3, IGFBP1, IGFBP3, IGFBP5, IGFBP6, IGFBP7, IGFBPL1, IGSF11, IGSF21, IGSF3, IHH, IKZF1, IL10RA, IL12RB2, IL15, IL17D, IL17RA, IL17RB, IL17RD, IL1RAP, IL1RAPL2, IL20RA, IL23A, IL36R, IL6R, IL7, ILDR2, IMPDH1, INA, INHBB, INPP4B, INSC, INSM1, INSM2, IQUB, IRAK3, IRF4, IRF5, IRF8, IRX1, IRX3, IRX4, IRX5, IRX6, ISL1, ISL2, ISLR2, ISM1, ISM2, ITGA11, ITGA2, ITGA4, ITGA8, ITGA9, ITGB2, ITGB3, ITGB8, ITIH5, ITPKA, ITPKB, ITPR1, JAK1, JAM2, JPH4, JUN, KALRN, KANK1, KANK4, KAZALD1, KBTBD11, KCNA1, KCNA2, KCNA3, KCNA4, KCNA5, KCNA6, KCNAB1, KCNAB3, KCNB2, KCNC2, KCNC3, KCNC4, KCND2, KCND3, KCNF1, KCNG1, KCNG3, KCNH1, KCNH2, KCNH5, KCNH7, KCNIP1, KCNIP2, KCNIP3, KCNIP4, KCNJ10, KCNJ2, KCNJ3, KCNJ4, KCNJ5, KCNJ6, KCNJ8, KCNK10, KCNK12, KCNK13, KCNK15, KCNK17, KCNK2, KCNK3, KCNK4, KCNK9, KCNMA1, KCNN1, KCNN3, KCNQ1, KCNQ3, KCNQ4, KCNQ5, KCNS1, KCNS2, KCNV1, KCTD12, KCTD21, KDM6B, KHDRBS3, KHK, KIAA0513, KIAA1217, KIF12, KIF19, KIF21B, KIF26B, KIRREL2, KIRREL3, KL, KLF12, KLF14, KLF4, KLF5, KLF9, KLHDC1, KLHL1, KLHL14, KLHL22, KLK4, KREMEN1, KRT7, KY, L3MBTL4, LAG3, LAMA3, LAMA4, LAMB1, LAMP3, LAP3, LARGE2, LAYN, LBX2, LEF1, LEKR1, LGALS3, LGI2, LGI3, LGR5, LHFPL3, LHFPL6, LHX1, LHX2, LHX4, LHX5, LHX6, LHX8, LHX9, LIMCH1, LIMS2, LIPG, LITAF, LIX1L, LMO1, LMO3, LMOD1, LMTK3, LMX1A, LMX1B, LNPEP, LONRF2, LONRF3, LOX, LOXL3, LPAR1, LPL, LRAT, LRATD1, LRFN2, LRFN5, LRP1B, LRP2, LRP4, LRRC1, LRRC15, LRRC26, LRRC3B, LRRC4C, LRRC8C, LRRFIP1, LRRK1, LRRK2, LRRN2, LRRN4, LRRTM1, LRRTM3, LRTM2, LTB, LTBP2, LTBP4, LTF, LTK, LY75, LYPD1, LYPD6, LYPD6B, LYSMD2, LYSMD4, LYST, MAB21L1, MAB21L2, MACF1, MACROD2, MACROH2A1, MACROH2A2, MADCAM1, MAFA, MAFB, MAFF, MAGI2, MAGI3, MAL, MAL2, MALL, MAN1A1, MAN1C1, MANEAL, MAP1A, MAP2, MAP3K13, MAP3K5, MAP6, MAPK11, MAPK4, MAPKAPK2, MAPT, MARCHF11, MARCHF3, MARCHF4, MARCHF9, MARCKS, MAST4, MATCAP2, MATN3, MBNL1, MBNL2, MBP, MCAM, MCC, MCF2L2, MCHR2, MCOLN2, MCOLN3, MCTP1, MDFI, MDGA1, ME3, MECOM, MEF2C, MEGF11, MEGF9, MEIS1, MEIS2, MELTF, MEOX2, MERTK, MESP1, MESP2, MET, MFAP3L, MFHAS1, MFSD6, MGARP, MGAT4A, MGLL, MICAL2, MINAR1, MITF, MIXL1, MKX, MLLT3, MLNR, MLPH, MLXIP, MLXIPL, MMD2, MMP11, MMP17, MMP2, MMP28, MN1, MOGAT1, MOXD1, MPP2, MPZL2, MSC, MSI1, MSX1, MSX2, MT1A, MT1E, MT1F, MT1G, MT1H, MT2A, MT3, MTARC2, MTSS1, MTUS2, MVB12B, MX1, MXI1, MXRA7, MYB, MYBL1, MYCL, MYF6, MYH11, MYH14, MYO10, MYO5A, MYO5B, MYOD1, MYOF, MYRIP, N4BP2L1, NAA38, NAGS, NALCN, NALF1, NAV1, NAV2, NBL1, NCALD, NCAM1, NCAM2, NCAN, NDFIP1, NDRG1, NDRG2, NDRG4, NECAB1, NEFH, NEFL, NEFM, NEGR1, NEK3, NELL1, NETO1, NETO2, NEURL1, NEUROD1, NEUROD2, NEUROG1, NEUROG2, NEUROG3, NFATC1, NFIA, NFIC, NFIL3, NGB, NGF, NGFR, NHLH2, NIBAN1, NIBAN2, NID1, NID2, NIN, NIPAL4, NKAIN4, NKD1, NKPD1, NKX2-1, NKX2-3, NKX2-8, NKX3-1, NKX3-2, NKX6-1, NKX6-3, NLRC5, NMB, NMNAT2, NMNAT3, NMU, NMUR1, NOG, NOL3, NOL4, NOL6, NOS1, NOVA1, NOXO1, NPAS1, NPAS2, NPAS4, NPBWR1, NPDC1, NPM2, NPNT, NPPC, NPR3, NPTX1, NPTX2, NPTXR, NPW, NPY, NPY1R, NPY2R, NPY5R, NR1D1, NR2E1, NR2F1, NR2F2, NR3C1, NR3C2, NR4A2, NR4A3, NR5A1, NRCAM, NRG1, NRG2, NRG3, NRGN, NRIP3, NRN1, NRP2, NRXN2, NRXN3, NSG1, NT5C1A, NT5E, NTF3, NTN1, NTN4, NTRK1, NTRK2, NTRK3, NTSR1, NTSR2, NXNL2, NXPH1, NXPH2, NXPH3, NXPH4, OAF, OAS3, OCA2, OLFM1, OLFM3, OLFML2B, OLIG1, OLIG2, OLIG3, ONECUT1, ONECUT2, OPCML, OPRD1, OPRK1, OPRM1, OSBP2, OSBPL3, OSMR, OSR1, OSR2, OTOP2, OTOP3, OTP, OTX1, OTX2, OVOL1, OVOL2, OXGR1, OXT, OXTR, P2RY1, P2RY2, P4HA2, P4HA3, PADI2, PAG1, PAK5, PALM2AKAP2, PAPLN, PAPPA, PAQR5, PAQR8, PAQR9, PARD3B, PARM1, PARP12, PAX1, PAX2, PAX3, PAX5, PAX6, PAX7, PAX8, PCDH10, PCDH17, PCDH20, PCDH8, PCDH9, PCDHAC1, PCDHAC2, PCDHB1, PCDHGA11, PCDHGB6, PCDHGB7, PCDHGC3, PCDHGC4, PCED1A, PCGF5, PCSK1, PCSK2, PCSK6, PCSK9, PDE10A, PDE11A, PDE1B, PDE1C, PDE2A, PDE3B, PDE4B, PDE4DIP, PDE8A, PDE8B, PDGFRA, PDIA5, PDK4, PDLIM4, PDP1, PDX1, PDZRN3, PEAR1, PELI3, PENK, PER3, PGM2, PGR, PHACTR3, PHC2, PHETA1, PHLDA3, PHLDB1, PHOSPHO1, PHOX2A, PHOX2B, PHYHIP, PHYHIPL, PID1, PIGZ, PIK3CD, PIK3IP1, PIK3R3, PINK1, PIP5K1B, PITPNM3, PITX1, PITX2, PITX3, PKHD1L1, PKNOX2, PLA2R1, PLAGL1, PLCB1, PLCD1, PLCE1, PLCG2, PLCXD3, PLD5, PLEC, PLEKHA2, PLEKHG1, PLLP, PLPP4, PLPPR1, PLXDC1, PLXNA2, PLXNC1, PM20D2, PMP22, PNMA2, PNPO, PODN, PODXL2, POMC, PON1, POPDC1, POU3F1, POU3F2, POU4F1, POU4F2, POU4F3, PPARA, PPARG, PPARGC1A, PPFIA2, PPFIBP2, PPM1L, PPP1R13B, PPP1R14C, PPP1R16B, PPP1R1A, PPP1R1B, PPP1R3C, PPP1R3D, PPP2R2B, PPP3CC, PPP4R4, PRAC1, PRDM1, PRDM12, PRDM13, PRDM8, PRELID2, PREX1, PREX2, PRICKLE1, PRIMA1, PRKAG2, PRKCB, PRKCE, PRKCH, PRKG1, PRLHR, PRMT8, PROK2, PROX1, PRPH, PRR14, PRR15, PRR16, PRR18, PRR5, PRRT1, PRRX1, PRSS12, PRSS23, PRSS35, PRTG, PSD2, PSD3, PSKH2, PSMB8, PSMB9, PSTPIP2, PTCH1, PTF1A, PTGDR, PTGER2, PTGER3, PTGER4, PTGFR, PTGR3, PTGS1, PTGS2, PTH2, PTH2R, PTHLH, PTK2B, PTPN18, PTPN21, PTPN5, PTPRB, PTPRD, PTPRF, PTPRN, PTPRO, PTPRR, PTPRT, PTPRU, PTX3, PURG, PVALB, PYDC1, PYGO1, QPCT, QRFPR, QTMAN, RAB29, RAB31, RAB37, RAB3C, RAB3IP, RAB40B, RAB42, RAB6B, RAB9B, RAD9B, RAET1G, RAET1L, RAI1, RALB, RALGDS, RALYL, RAMP1, RAMP3, RAPGEF4, RAPH1, RARA, RARG, RASD1, RASEF, RASGEF1B, RASGEF1C, RASGRF1, RASIP1, RASL10A, RASL11A, RASSF1, RASSF2, RASSF5, RAX, RBFOX1, RBM24, RBP1, RBP4, RBP7, RCAN1, RCSD1, RDH10, REEP1, REEP6, RELL1, RELN, REM1, REPS2, RET, RETREG1, REV3L, RFTN1, RFX2, RFX4, RFX6, RGL1, RGMA, RGMB, RGS10, RGS16, RGS17, RGS20, RGS3, RGS6, RGS7, RGS7BP, RGS9, RGS9BP, RHBDL3, RHBG, RHCG, RHEBL1, RHOB, RHOBTB3, RHOU, RIBC2, RIMKLA, RIMS4, RIN3, RIPK3, RIPOR1, RIPPLY2, RIPPLY3, RNF150, RNF152, RNF182, RNF2, RNF207, RNF220, RNF39, RNFT1, RNPEPL1, ROBO2, ROBO3, ROPN1L, RORA, RORB, RPH3A, RPP25, RPRML, RPS6KA2, RRAD, RRAGD, RSPH4A, RSPO2, RSPO3, RSRC1, RTN1, RTN4RL2, RUNDC3B, RUNX1, RUNX3, RXFP3, RXRG, RYR2, RYR3, S100A6, S1PR5, SAMD11, SAMD12, SAMD5, SAP30, SARM1, SASH1, SATB2, SBSPON, SCARF2, SCCPDH, SCD5, SCGN, SCN2B, SCN3B, SCN4B, SCN5A, SCNN1B, SCNN1G, SCP2, SCRT2, SCTR, SCUBE1, SCUBE2, SCUBE3, SDC3, SDR16C5, SECTM1, SELENOM, SEMA4B, SEMA4F, SEMA5B, SEMA6D, SEPTIN8, SERAC1, SERPINE2, SETD7, SEZ6, SEZ6L, SFN, SFRP1, SFRP4, SFRP5, SGCZ, SGK3, SGPP2, SH3BP5, SH3GL2, SH3GL3, SH3PXD2A, SH3RF3, SHANK3, SHC3, SHC4, SHD, SHE, SHH, SHISA2, SHISA3, SHOX2, SHROOM1, SIAE, SIDT1, SIK2, SIM1, SIRPA, SIX1, SIX2, SIX3, SIX6, SKAP1, SKAP2, SKOR1, SLC10A4, SLC10A7, SLC12A2, SLC13A3, SLC16A11, SLC16A14, SLC16A3, SLC16A6, SLC16A8, SLC17A6, SLC17A7, SLC18A2, SLC18A3, SLC19A3, SLC1A2, SLC1A4, SLC22A3, SLC22A5, SLC24A3, SLC24A4, SLC25A27, SLC26A4, SLC26A5, SLC27A1, SLC27A2, SLC27A6, SLC2A9, SLC30A10, SLC30A2, SLC30A3, SLC30A4, SLC31A2, SLC32A1, SLC34A2, SLC35D3, SLC35F1, SLC35F2, SLC35F3, SLC35G1, SLC38A11, SLC38A3, SLC38A4, SLC39A8, SLC40A1, SLC44A1, SLC46A2, SLC46A3, SLC47A1, SLC49A4, SLC4A10, SLC4A11, SLC4A4, SLC5A7, SLC60A1, SLC6A1, SLC6A11, SLC6A17, SLC6A2, SLC6A20, SLC6A3, SLC6A7, SLC8A3, SLC9A2, SLC9A3, SLC9A5, SLC9B2, SLCO2A1, SLCO3A1, SLCO5A1, SLFN11, SLIT1, SLIT2, SLIT3, SLITRK1, SLITRK3, SLITRK5, SMARCD3, SMC1B, SMIM43, SMOC1, SMOC2, SMOX, SMPD1, SMPD3, SMPDL3A, SMTNL2, SMYD2, SNAI2, SNAP91, SNCA, SNCAIP, SNTA1, SNTB1, SNTG1, SNTG2, SNX22, SNX25, SNX31, SOAT1, SOBP, SOCS3, SOCS5, SOD3, SORBS3, SORCS1, SORCS2, SORCS3, SOS1, SOWAHA, SOWAHB, SOWAHC, SOX10, SOX14, SOX17, SOX18, SOX7, SP5, SP8, SPA17, SPAG6, SPATA18, SPDYA, SPEF1, SPEF2, SPHK1, SPINK2, SPOCK1, SPOCK2, SPOCK3, SPON1, SPON2, SPSB1, SPSB4, SPTBN4, SRCIN1, SRD5A2, SRRM4, SSPN, SST, SSTR1, SSTR2, ST14, ST3GAL1, ST3GAL5, ST3GAL6, ST6GALNAC2, ST6GALNAC4, ST6GALNAC5, ST8SIA1, ST8SIA2, ST8SIA4, ST8SIA5, STAC, STAC2, STAG3, STAMBPL1, STEAP3, STEAP4, STIM1, STIM2, STK32B, STMN2, STOM, STRIP2, STX11, STX1A, STXBP6, SULF2, SUSD4, SUSD5, SV2C, SVEP1, SVIL, SYBU, SYCP1, SYK, SYNE1, SYNE2, SYNGR3, SYNM, SYNPO2, SYPL2, SYT10, SYT12, SYT13, SYT15, SYT17, SYT6, SYT7, SYT9, TAC1, TACC1, TACR1, TACSTD2, TAFA2, TAFA4, TAGLN3, TAL1, TAMALIN, TANC1, TAOK3, TAP1, TBC1D1, TBC1D12, TBC1D8, TBC1D9, TBR1, TBX1, TBX15, TBX18, TBX20, TBX21, TBX3, TBX4, TBXT, TC2N, TCF15, TCF21, TCHH, TCHP, TENT5C, TESC, TET2, TEX2, TFAP2A, TFAP2B, TFAP2C, TFAP2D, TFAP2E, TFCP2L1, TGFB1, TGFBI, TGFBR3, THBD, THBS2, THBS4, THPO, THRA, THRB, THSD1, THSD7A, TIAM1, TIFA, TIGD3, TLE2, TLL1, TLL2, TLR2, TLR5, TLX2, TLX3, TM6SF1, TMCC3, TMEFF2, TMEM106C, TMEM108, TMEM121, TMEM123, TMEM139, TMEM150C, TMEM151A, TMEM154, TMEM158, TMEM163, TMEM169, TMEM171, TMEM178A, TMEM196, TMEM198, TMEM200C, TMEM229B, TMEM255B, TMEM38B, TMEM54, TMEM59L, TMEM61, TMEM62, TMEM65, TMEM88, TMOD2, TMPRSS2, TMTC1, TMTC2, TNC, TNFAIP3, TNFAIP8, TNFRSF10A, TNFRSF11A, TNFRSF13C, TNFRSF19, TNFRSF8, TNFSF9, TNIK, TNK1, TNPO1, TOX, TOX2, TP53INP1, TP73, TPD52L1, TPPP3, TRADD, TRH, TRHDE, TRIL, TRIM2, TRIM32, TRIM36, TRIM7, TRIM72, TRIM9, TRPA1, TRPC4, TRPC5, TRPC6, TSC22D3, TSHR, TSHZ1, TSHZ2, TSHZ3, TSLP, TSPAN11, TSPAN15, TSPAN2, TSPAN5, TTBK1, TTC22, TTC29, TTC3, TTC7A, TTLL11, TTLL3, TTLL7, TTPA, TTYH1, TTYH2, TUBA4A, TUBA8, TWIST1, TXNRD1, UAP1L1, UBASH3B, UBTD1, UBXN10, UCN, UCP1, UGT3A1, UHRF2, ULBP1, UNC5A, UNC5B, UNC5C, USH1C, USH1G, USP2, USP3, VAMP5, VASH1, VASH2, VAT1L, VAV3, VAX1, VAX2, VDR, VEGFC, VGF, VGLL2, VGLL3, VIPR1, VPS13C, VPS37B, VSIG2, VSTM2A, VSX1, VSX2, VWA2, VWA3B, VWC2, VWCE, WASF3, WDR19, WDR36, WDR72, WIF1, WIPF1, WLS, WNK4, WNT1, WNT10A, WNT10B, WNT11, WNT16, WNT2, WNT2B, WNT3, WNT3A, WNT4, WNT5A, WNT5B, WNT6, WNT7A, WNT9B, WRAP73, WSCD2, WT1, XK, XKR7, XKR9, XPA, XYLB, XYLT1, YAF2, YPEL2, ZACN, ZAR1, ZBTB10, ZBTB16, ZC3H12C, ZCCHC12, ZCWPW1, ZDHHC22, ZDHHC23, ZEB2, ZFHX3, ZFHX4, ZFPM1, ZFPM2, ZFYVE27, ZFYVE28, ZHX1, ZIC1, ZIC2, ZIC4, ZMYND10, ZNF280B, ZNF287, ZNF292, ZNF318, ZNF343, ZNF365, ZNF385B, ZNF385D, ZNF395, ZNF436, ZNF440, ZNF441, ZNF467, ZNF503, ZNF518B, ZNF641, ZNF664, ZNF703, ZNF704, ZNF777, ZNF804A, ZNF804B, ZNF862, ZSWIM5
